Gene lists read by software from the paper's tables and supplementary files (Rummagene). Names were converted to human gene symbols, whatever the organism studied; row order is not kept.

Genes (21): ABO, ATRN, BRSK2, CAMTA1, CMIP, DLGAP2, EIF4A2, FGF14, GABRG1, KIF1A, NFIX, PAK1, PRKAR1B, RB1, RERE, SOX5, TRIO, TSC2, ZMIZ1, ZNF331, ZNF423
Column: 41588_2025_2173_MOESM3_ESM.xlsx-Supplementary_Table_2-Unnamed_2; 41588_2025_2173_MOESM8_ESM.xlsx-Fig_5g-Gene

Genes (6): AKT3, CIC, NFIX, RERE, TRPM3, TSC2
Column: 41588_2025_2173_MOESM3_ESM.xlsx-Supplementary_Table_3-Unnamed_4

Genes (30): HLA-C, HLA-DMB, HLA-DOA, HLA-DOB, HLA-DPA1, HLA-DPB1, HLA-DQA1, HLA-DQA2, HLA-DQB2, HLA-DRB1, HLA-DRB3, HLA-DRB4, HLA-DRB5, HLA-F, KIR2DL1, KIR2DL2, KIR2DL3, KIR2DL4, KIR2DL5A, KIR2DS1, KIR2DS2, KIR2DS4, KIR2DS5, KIR3DL1, KIR3DL2, KIR3DL3, MICA, MICB, TAP1, TAP2
Column: 41588_2025_2173_MOESM7_ESM.xlsx-Fig_4c-Gene_name

Genes (41): HFE, HLA-A, HLA-B, HLA-C, HLA-DMA, HLA-DMB, HLA-DOA, HLA-DOB, HLA-DPA1, HLA-DPB1, HLA-DQA1, HLA-DQA2, HLA-DQB1, HLA-DQB2, HLA-DRA, HLA-DRB1, HLA-DRB3, HLA-DRB4, HLA-DRB5, HLA-E, HLA-F, HLA-G, KIR2DL1, KIR2DL2, KIR2DL3, KIR2DL4, KIR2DL5A, KIR2DL5B, KIR2DS1, KIR2DS2, KIR2DS3, KIR2DS4, KIR2DS5, KIR3DL1, KIR3DL2, KIR3DL3, KIR3DS1, MICA, MICB, TAP1, TAP2
Column: 41588_2025_2173_MOESM11_ESM.xlsx-Extended_Data_Fig_3a-Gene_name

Paper: PMC12081309
